Paper: PMC2361181
Gene lists read by software from the paper's tables and supplementary files (Rummagene). Names were converted to human gene symbols, whatever the organism studied; row order is not kept.

Column: 94-6602940a.nxml--Unnamed_0
Genes (5): MYOD1, MLH1, APC, TIMP3, DAPK1
